Source: Rummagene, which extracts columns of genes from supplementary tables. Genes are given as human symbols even where the study used another organism, and not in the table's order.

Genes (1184): SSBP3 SH2D2A MMP24OS TMEM80 CKAP2L BLTP3A TNFRSF9 SRSF1 RAD54L NSMCE2 HOXC4 PPHLN1 SYCP2L CEP128 PHF12 GINS2 GLTP FAP ENOSF1 MXRA5 MYO1A DDX27 UQCC3 E4F1 CCDC150 MBD5 BAIAP2 SLC52A2 NOP58 SYNCRIP RBM8A VWA1 BMPR1A RBL1 MAD2L2 PKMYT1 FAM91A1 NUP35 RNF216 LSM14A ZNF174 MRE11 LSS ETFDH SNRPB TNFSF13B SI PIGR NDC80 UBAP2L WDR5 ZNF292 TOR3A GUCA2A NPM1 POLG2 TGIF2 YEATS2 ANAPC11 GEN1 ERCC6L CCNB2 TRAF2 PIDD1 TMEM33 TYW2 PHKB TST WDTC1 SLC35H1 HAUS7 SPICE1 NUP205 DTL UQCC1 EXOSC4 GRAMD1A H2BC12 C1orf115 NXT1 CTLA4 NUP62 HES4 TIMM10 BTD C16orf86 HS2ST1 ZFP69 ECT2 ZNF678 PTMA BCOR CCAR1 AAMDC TIPIN G2E3 GULP1 HMGCS2 MKI67 CREBZF CTH CEP78 MYO7B RGS1 CALU TRRAP TREM2 RAE1 NAA10 SLC6A2 E2F1 PITPNM3 SMC2 OTUD6B CWH43 HERC5 ZNF322 COL5A2 MND1 CCNDBP1 PLA2G4F SIRAL2 TMEM161A ZNF121 CDCA5 HELB GPR162 AEBP1 ALAD CCDC18 RPS19 LCK EIF4E3 TNFSF11 PCED1A NUDT16 CMKLR1 ADRM1 WIPF2 ZFP62 PSMG3 MRPL4 FBXO3 SF3B2 MAGEA12 RAD18 INTS8 AP1S2 CD84 SAR1A WASF3 XPOT MDC1 BCL2L12 LMAN1L PRMT7 DDX11 AGO2 MAGEA6 AKT2 HTRA4 GPD1L PURA LIN28B VIRMA RAP1GDS1 UBE2C BUB1 CYB561D1 HJURP DDX46 SLCO4C1 H4C11 UTP6 PTPN21 FYB1 TSR3 PCDHB2 LMBRD1 ANO10 ZNF26 ESCO1 PMAIP1 PYROXD1 CHTOP PIGU PIP5K1B CLEC7A RHBDF2 HMGXB4 DCLRE1B TNNI3 CBX2 TCP11L2 ANAPC7 SMARCA2 COL22A1 SMC1A TREM1 PDIA2 ZNF850 RNF213 EIF5 RPS6KB1 CEP250 CRYZL1 EDA SNX5 MCCC2 SKIC2 PUF60 NKX3-2 SNX20 IFI6 PRPF38A NCOA1 EXO1 NUP42 DBF4 ICOS RBM10 POLQ ZFP41 INTS13 MED1 RPS24 NCOA4 FGD6 GABARAPL1 SFRP4 SPAG8 HSPA6 PALB2 MAPK3 IL2RA IPO9 PHC3 MTDH HAUS5 OAS3 MT1F RPRD1B ZER1 NSUN2 LEF1 PPP1R13B KNL1 CBX4 U2SURP CCDC137 CCDC88A SSBP1 STC1 PLCL2 CLN8 USP2 MYO9A RAD21 PHF14 ZNF607 RBBP7 DST BRIX1 GNL3L FOXO6 B3GALT4 CDYL ISG20L2 UTS2 CCR8 EDNRA SMC4 GPRIN2 LILRB4 MINK1 RBIS NACA MSR1 RECQL SLC51B SIAE FANCI STN1 ENTHD1 DDX55 TRAF1 CENPK EIF3E THOC6 TROAP DHX35 FEN1 GEMIN2 HGH1 ALMS1 XKR6 NAT10 ASPM DEPDC1B ZNF12 ZGRF1 CTHRC1 SOCS1 ZNF764 MELK ZFP64 SIGLEC7 ADD3 ZSCAN2 DAP3 VASH2 ADD1 PTGR3 ZNF251 RRM2 SLC11A2 DNASE2 ADAM12 SFXN4 ATXN7L1 PGM2 APC PARP10 GPNMB NMRK1 CENPI BMAL1 ZIC2 CCR5 PHF20L1 CLEC4A RPA1 PTPRJ CDC5L RFC4 CDC7 IL21R DSCC1 HLA-DPA1 MARCHF8 RAB31 RANBP1 SMOC2 NEMP1 RAB14 POLE RNF10 KRI1 DDX39A ZNF7 PUS7 CHST5 GRAMD1C PWP2 PPP1R35 NSUN5 LSM7 SMAD6 TBX19 CEP83 LAS1L MT1G MT2A FCGR2A MX2 ASPN MT1X MCM2 FKBP1B CYBB CSE1L AXIN1 CRK RNASE6 NELFCD PRIM1 ANKZF1 MYNN TRAK1 ZNF789 FOXM1 MTCL2 AKAP7 AVPI1 NCAPG SASS6 MTG2 CLYBL H3C8 MT1HL1 NTN4 TIMELESS ZNF780B TMPRSS2 CEP72 JADE1 ZNF93 KRTCAP2 CCL18 MSI2 TEDC2 SOX12 ATAD2 NMT2 CDC45 NBPF20 ABCA8 NDUFC1 ITPA KNOP1 TGS1 PAXIP1 CAD PLAC9 GPRIN3 GPATCH2 PPFIA1 ARL6IP6 CFAP221 LRRC58 CHERP ZNF783 ANKRD37 FUS LRRC15 TAP2 HMMR NDE1 PABIR2 ANPEP CA4 PRR3 C5orf34 TBCEL BIRC5 SAAL1 GINS1 NAAA PPIH BBIP1 ZNF473 KIF15 NISCH MEP1A ZNF367 SHOX2 APBA3 LSM5 ZNF691 CKAP2 ELAC1 TLR2 NR2C2AP TET1 LYG1 HLA-DQA1 CDK12 ABCA5 ELOF1 BLM NOS1 KIF2C OAS2 NUF2 BICD1 TRAF5 LRRC57 DBR1 PGK1 ZFTRAF1 BUB1B CHRNA5 COL1A2 CLN6 POLR1H H2BC17 PGAP4 ATR NKAPL PINK1 TMEM61 APOC1 TAF1D TZMP1 PARN ORC6 COLGALT1 IL5RA SLC15A3 TNRC6C DNMT3A SOX30 SFRP2 MED14 DONSON JADE3 TPTE RNPS1 PMEPA1 FAM111B CD80 CHD1L COMMD2 ASF1B CALM1 SLC29A3 EHMT2 KHSRP RBCK1 LPCAT1 ZC3H3 CBFA2T2 CXCL10 DPH7 USP32 FLAD1 CENPE AIM2 B4GALT3 MORC2 H2AC16 PIGW SERPINH1 ZDHHC2 CHD4 DDX49 NR2C1 PTGFR PDS5A MS4A7 CLK2 ODR4 TLR7 COL5A1 GTPBP3 RUFY2 DHRS1 ZNF738 PXDNL USP36 SUPT16H KIF14 DCAF13 TBL1XR1 TIGIT TICRR TRAIP DSN1 ZFYVE1 KIF18B SAR1B VTI1B TIGD1 MT1H DNMT1 CCL4 SIRT3 SP110 PAK4 ASXL3 BAGE SLC22A23 WRNIP1 CCDC102B HEYL ERCC8 RDM1 PTCD3 ZNF519 RRN3 MAGEA1 CDCA4 POLR1A CBFB CDKN3 ALKBH2 CASP2 PTTG1 RBBP4 INPP5K E2F3 TARBP1 VPS13A ZNF526 RAB42 SALL4 LAIR2 HUS1 ISG15 RPL35A TRAPPC8 LCP2 KHDRBS1 ZNF443 AOX1 SSRP1 TACC3 TTC7A DCAF5 EIF4B EXOSC5 WIZ WDR3 SORBS2 POMZP3 MTBP PLK4 CADM3 CLIC5 RBAK NUB1 DDX31 ARHGEF39 FOXS1 THOC1 FDX1 HAUS3 RBM41 TAF6L XPO1 FOXO4 IFI44L C1orf21 TAGAP AKAP8 UNC13B HLF ZNF692 CENPF PRELID3B CAB39L SETDB1 PCGF1 CSNK2A1 CXCL9 KLHL20 TAF4 GAL3ST4 CCIN PHTF2 SLC25A20 TTI1 PLEKHA8 ADGRE2 CCDC138 AHCTF1 PLIN5 NOP2 POLD1 CPM EIF1AD KLHL42 KPNB1 PATZ1 RMI2 USP49 GPR183 RBM26 FAM89B BATF2 SLAMF8 SREBF2 ARFGAP1 TMEM9B APEX2 CHP1 COMMD5 FANCG PRPF31 IFI44 DMAC2 ZMYND19 CHEK2 PIGZ RPS21 RFC3 GLRX TDG GAD1 FANCA PHIP ZNF280C TK2 KLF13 NCOA6 ST7L URB2 IDNK PGRMC2 MFAP2 CGAS BEND3 THBS2 OIP5 CDC25B TCF3 TPRG1L DDIAS ZMYND8 KIF4A RRP8 HIGD1A RHOB PDK3 ZMYM2 CKS2 METTL15 TRMT9B LY86 PARP9 ELP2 EED PRPF3 CSMD2 FBXO5 MAP3K12 ILF3 CDKL5 INKA1 SLX4IP ZNF235 BRWD3 CASK DHODH CHTF18 AURKB FBXW4 STX12 UBA6 PRDM13 HORMAD1 MAOA SYCE2 MGST1 IGSF6 PEX1 WDR37 HEATR6 EPB41L4B PRRC2C DR1 POLR1B ZNF567 ZNF736 PNPLA4 CCN4 ATG7 TPM4 CENPU PNPLA7 CREB1 EIF4EBP1 AIMP1 COBL CCR1 UBQLN4 KDM3A PCGF5 GINS4 TTF2 EIF4EBP2 CCDC186 UBR5 ZNF677 ZNF354A MTERF3 IL12RB1 CLNS1A HADHB SART3 DNAAF5 ADNP RAD51AP1 NUP85 ALDH7A1 EIF3B MTFR2 SATB1 RFX5 NCAPG2 PXYLP1 ADH1C ZNF146 EMC7 RAPGEF2 PA2G4 FPR3 ZC3HAV1L HPS1 MCM3 STAM2 AATF ING1 VPS72 H2AC15 DDX18 TOP3B HSD3B7 MRM2 C3AR1 COL10A1 MMP13 PCLAF HNF4A PCDHB8 TRIM40 OLFML2B C2 SUB1 SERINC1 IL4I1 MTF2 PRMT3 KCNMB3 ZNF92 DHX34 RNASEH2A NAT9 YTHDF1 TMEM59 GPR84 HSF2BP GIPC2 RBM28 AUNIP METTL21A CLEC5A TACC1 PPP6R2 RAB11A COL1A1 CDC25C IER5L DDX56 MCM8 ANKRD10 RASEF ITM2B MLX VANGL1 PALS1 PDCD6IP RGS16 NIPAL3 CDC14A GPR107 PLXNC1 ISX NSD3 GGT6 TNFSF8 TPX2 FAM167A GOSR2 WDR90 ENTR1 KDM2B FBXO46 PDRG1 ARHGEF12 ZSCAN12 IFIT3 MT1E SLC16A5 MCM5 VCAN DCLRE1C PIGT MTARC2 WDHD1 AKAP8L CDH24 RPL15 USP37 UGP2 PAFAH1B1 RUVBL1 PPAT UTP14A ACTR5 HAUS8 RNF11 ABCC9 EPSTI1 RCC2 UBE2L6 BGN TCERG1 ZNF182 ZNF680 ACSL6 NCAPH NUP155 MIS18A PCED1B CXCL11 GPR65 ATP13A3 INTS2 MCM7 PRC1 HAVCR2 POT1 TTK MIF PARP1 RAB2A PRKDC ZNF267 CENPA GAB1 ONECUT2 GHITM VPS13D BRCA2 TCTA MT1M SOX4 GNA11 EIF3H IFNG LEMD1 ANXA11 NEIL3 PILRA ENTPD1 PTP4A3 SLC12A6 TIAL1 CKLF NRM RFX7 NEGR1 USP47 AZIN1 CKS1B GSTA1 CD276 TRIM33 ITGB2 ZNF48 POLA1 TRIM69 PPP2CB TASOR2 CPPED1 PCDHB14 ABHD5 MAGI1 KLHL36 RAD51 TELO2 FANCD2 ATF7IP HIF1AN SGK2 ATAT1 GIPR TUBB PAPOLA HES6 MMP12 SULF1 MSH6 CENPH ALDH1A2 PKM TOX MAGIX ZBTB26 ZHX1-C8orf76 AHSG LAG3 TNFAIP6 GSTT1 NASP KIF20B XPO5 TPR PLXDC1 PRM2 TBC1D31 MBNL2 RGS12 NR3C2 CHP2 CDT1 ATPAF2 ATOSA YME1L1 POLE2 STK3 FBRSL1 ECI2 SPARC FIRRM HSF1 PRPF6 TXNL1 CEP126 CCDC25 RXYLT1 TMEM158 MAP6 NUP107 PRKG2 MMAB ZBTB4 TYMP SCRIB CENPW NKX3-1 NDUFA10 RACGAP1 MARCHF1 CENPM HELZ2 THOC2 DARS1 CTSK CD86 CBX3 NUDT1 UTP23 CES2 C18orf54 HELLS CYP2R1 KIF18A SMC6 REEP5 BAZ1B SSTR1 TYW1 NUSAP1 KLHDC7B TAF1A BRCA1 WDR24 RALY GON4L CEP131 GTSE1 FGD4 AP1G1 ZNF239 DDX23 TRMT112 AAR2 ZNF200 LSM12 INTS7 GMPS ZNF260 ATP5PB KPNA1 TARS1 KIF1C NFYA TCF19 TOP3A LSM8 ZNF408 HNRNPU ORC2 LRRC14 MTMR3 S100PBP TAF2 MIB1 GTF3C4 MMP11 FCGR2C TOP2A FDFT1 NBPF8 BANP ARSA TBXAS1 MCM6 BCL9 ZNF107 DNTTIP1 LSM2 TSEN54 CLCA4 CENPL LIN9 NAA15 NAA25 SGO1 UBE4B RBMX2 DHRS2 HIPK4 TRIM27 NDST1 MTMR10 MORN1 STIL LRR1 EXO5 MYL5 OTULIN MMP9 DTYMK RIT1 POLA2 GSTCD NCKAP1L MCMBP ZNF74 ADAMTS2 TLK2 LRRN1 MIMS1 POC5 RMDN2 BAG1 TRPM6 RUBCNL SUZ12 RPS15A TIMM44 ADORA3 ATAD5 RECQL4 RIPPLY3 CALHM6 MTMR1 EZH2 OSM POC1A CCDC85A COL11A1 BMP8A CDK1 GBP5 CUX1 CPEB4 SNRPA1 RBM15 PPP1R36 COIL KNTC1 UTP20 ASPH RETSAT FAM107A KANSL2 NSD2 DNPEP SPMIP6 GATAD2B STK31 NCOR1 MIS18BP1 RAD50 SMARCA4 CAVIN2 SERINC2 WDR70 CYB5D2 ABHD6 TDO2 VIPR1 INTS4 B3GAT3 KIFC1 SOX11 HCFC1 CTDSPL2 TRABD AZI2 NLN BUD31 BTN2A2 ZNF8 IBSP CCDC77 SMDT1 UBXN7 CD47 TAP1
Column: pone.0157484.s019.txt--Gene_symbol
Caption: Significant probesets were mapped to the corresponding genes by NetAffx Analysis Center [29] (**S2 Table**)  Significant probesets.The list of 1,835 significant probes, for which there is a significant effect of the disease status, along with the corrected p-values, and the genes or set of genes they are mapping to. They are ordered according to increasing p-values. There are 1,285 unique genes and 97 multiple matchings.(TXT)  Click here for additional data file

Genes (209): MCM2 CXCL11 PEX1 SULF1 TDO2 SLAMF8 HMMR KIFC1 APOC1 MCM7 ECT2 MBNL2 AIM2 RAD51 LSM5 KLHL20 LRRC14 ENTPD1 MXRA5 MCCC2 SSRP1 MEP1A ITGB2 BGN TRIM33 MIF CENPE OLFML2B ILF3 CBFB FCGR2A MKI67 PAPOLA LCP2 TOX MMP9 RIT1 PCLAF MELK EDNRA CDC5L DST BCOR ANXA11 SHOX2 SNRPB MSR1 AEBP1 COL11A1 GAD1 EZH2 BICD1 PRMT7 MMP11 MCM5 MMP12 ZNF354A FAP RGS1 MAGEA12 MFAP2 COL1A2 DBR1 TIMM44 NUSAP1 COL10A1 RNASEH2A RFC4 PA2G4 TREM2 CSNK2A1 TREM1 PLXNC1 COL5A2 ZNF292 GSTA1 TPM4 GULP1 CKLF COL5A1 CLEC7A CCL18 EIF4EBP1 CRK CCR1 ASPM TTK TPX2 BUB1B MTF2 NUDT1 AKAP8L KPNB1 RPS6KB1 IGSF6 CXCL9 CD86 THBS2 TROAP MAGEA6 KNTC1 PGK1 RECQL CCL4 CASK HLA-DPA1 NUP62 CXCL10 TOP2A GPR65 CDC7 SOX4 RRM2 UBE2C MSH6 RAD51AP1 TCF3 SFRP4 TRAF5 SAR1B C3AR1 CBX4 LEF1 CBX3 HS2ST1 PLXDC1 PRC1 RACGAP1 KIF4A RBM8A SERPINH1 CKS1B CLEC5A ATAD2 KIF15 FEN1 RXYLT1 SCRIB RPS19 SOX11 CD47 BIRC5 FYB1 PRKDC STC1 PRPF31 DTL SART3 CDKN3 TNFAIP6 CLEC4A BUB1 HLA-DQA1 TRRAP CYBB TAP1 ZNF200 RPS21 NSD2 RAB31 MRE11 RNASE6 MAGEA1 RAD50 CTH CAD MTMR1 AP1S2 SMARCA4 ASF1B MAP3K12 MCM6 POT1 BMPR1A TACC3 CCNB2 CLN6 SP110 FOXM1 ATF7IP CALU PPIH UTP14A CDYL PTP4A3 KIF14 FBXO5 KIF2C BLM CLIC5 COL1A1 B3GAT3 CENPF LRRC15 CKS2 GPNMB CREB1 CENPA PLCL2 ATR SLCO4C1 PTTG1 ZNF267 PMAIP1 ADGRE2 LAIR2 DDX11 RUVBL1 CALM1
Column: pone.0157484.s021.xls-si4table_copy_txt-ADAM12
Caption: among the top 84 genes (Table 2, indicated in bold-face, more details available in **S4 Table**)  Genes overexpressed in cancer.The 210 unique genes found in the list L3 identified in [34] are alphabetically ordered and displayed in bold-face. The types of cancer they have been related to are also shown.(XLS)  Click here for additional data file

Genes (134): ZMYM2 SFRP2 HELLS CUX1 PTTG1 PA2G4 CSE1L PTPRJ E2F1 RECQL4 TRIM27 EIF4B CXCL10 ARHGEF12 E2F3 CBFB SORBS2 TPR GPNMB SRSF1 PTMA MCM3 HLF MRE11 CDT1 NSD2 GNA11 PTPN21 SFRP4 MELK COL1A2 GSTA1 ADD3 VCAN ASPM TMPRSS2 ING1 NCOA4 PKM NSD3 ECT2 CENPF TPM4 CENPW FAM107A APC MSH6 SOX11 NKX3-1 BUB1B MMP9 TCTA ATR THBS2 RNF11 CPM AURKB TACC3 DNMT1 MCM5 MSI2 UTS2 RHOB KPNB1 SOX4 RBM15 FANCG GMPS AKT2 FOXO4 RBBP7 AXIN1 CCR1 BCL2L12 DNMT3A NR3C2 FUS SUZ12 MIF BLM CRK SOCS1 BUB1 RAP1GDS1 TACC1 RRM2 SMARCA4 EZH2 CKS1B LCK SATB1 ERCC8 TYMP UBE2C COL1A1 CKS2 SULF1 RUVBL1 KIF14 IL21R MMP11 STIL HUS1 EHMT2 TPX2 LIN28B BRCA2 BRWD3 BRCA1 RECQL FOXM1 TCF3 BAG1 RNF213 EIF4EBP1 KNL1 MKI67 MAPK3 NPM1 MYO1A BCL9 FANCD2 PCLAF SGO1 ADAM12 CPEB4 FEN1 CHEK2 ZNF146 S100PBP CTHRC1 FANCA XPO1 USP32
Column: pone.0157484.s020.xls-AdditionalFile16_csv-AATF
Caption: There are also 4 genes connected to more than 15 different types of cancer (**S3 Table**)  Genes found in the Atlas.The 135 unique genes found in the list L1 from the Atlas of Genetics and Cytogenetics in Oncology and Haematology are alphabetically ordered and displayed in bold-face. The types of cancer they have been related to are also shown.(XLS)  Click here for additional data file

Paper: PMC4913919
